Source: Rummagene, which extracts columns of genes from supplementary tables. Genes are given as human symbols even where the study used another organism, and not in the table's order.

Genes (7): RSPO3, LRRC34, POMGNT1, SMIM20, OTUD5, INPP4A, LCAT
Column: DataSheet1.pdf-10-Max-impact_feature

Paper: PMC13793514
